Paper: PMC9276499
Gene lists read by software from the paper's tables and supplementary files (Rummagene). Names were converted to human gene symbols, whatever the organism studied; row order is not kept.

Column: CMMM2022-5110683.nxml--Gene
Caption: for further investigation. MCODE discovered a substantial module with 12 nodes and 110 edges (**Table 2**)  The most significant module in PPI networkFASSTAT1IFNGTLR10CSF2FCGR3AHAVCR2CXCL10GPR29GZMBCD34NCAM1
Genes (12): CCR6, HAVCR2, CD34, GZMB, IFNG, CXCL10, CSF2, STAT1, TLR10, NCAM1, FAS, FCGR3A
